Paper: PMC9307320 (part 8 of 25)
Source: Rummagene, which extracts columns of genes from supplementary tables. Genes are given as human symbols even where the study used another organism, and not in the table's order.

Column: si_table_6_ddac043.xlsx-melanocyte-ensembl_id
Caption: (n = 10) and neovascular AMD (n = 2) donors across all cell populations (**Supplementary Material, Table S6**)  Click here for additional data file
Genes (1664): AAMDC, ABCA1, ABCB5, ABHD5, ABL2, ABLIM1, ABR, ACADVL, ACP5, ACSL3, ACTB, ACTG1, ACTN4, ACTR2, ACTR3, ADAM10, ADAMTS1, ADD1, ADD3, ADH5, ADIPOR2, AEBP1, AFF3, AFF4, AFG3L2, AGO3, AGPAT2, AHCYL1, AHI1, AHNAK, AIDA, AIF1L, AKAP12, AKAP13, AKAP9, AKIRIN1, ALKBH7, AMD1, AMZ2, ANAPC11, ANAPC16, ANKIB1, ANKRD11, ANKRD12, ANKRD28, ANKRD36, ANP32A, ANP32B, ANP32E, ANXA11, ANXA2, ANXA5, AP1S2, AP2B1, AP2M1, AP5B1, APH1A, APLP2, APOD, APOE, APP, APPBP2, APPL1, ARF1, ARF4, ARF6, ARGLU1, ARHGAP5, ARHGDIA, ARID1B, ARID4B, ARID5A, ARID5B, ARIH1, ARIH2, ARL2, ARL3, ARL6IP1, ARL6IP4, ARL8B, ARLN, ARMCX3, ARPC1A, ARPC1B, ARPC2, ARPC3, ARPP19, ARRDC3, ASAH1, ASH1L, ASPH, ASXL1, ATF3, ATF4, ATN1, ATOX1, ATP1A1, ATP1B3, ATP2A2, ATP2B4, ATP5F1A, ATP5F1B, ATP5F1C, ATP5F1D, ATP5F1E, ATP5IF1, ATP5MC1, ATP5MC2, ATP5MC3, ATP5ME, ATP5MF, ATP5MG, ATP5MJ, ATP5MK, ATP5PB, ATP5PD, ATP5PF, ATP5PO, ATP6AP2, ATP6V0A1, ATP6V0B, ATP6V0E1, ATP6V1B2, ATP6V1C1, ATP6V1E1, ATP6V1F, ATP6V1G1, ATRAID, ATRX, AURKAIP1, AZI2, B2M, BACE2, BAG1, BAG3, BAIAP2, BAMBI, BBX, BCAN, BCAP31, BCAS2, BCL2, BCL2L2, BCL3, BCL6, BCLAF1, BDH2, BDP1, BEX2, BEX3, BEX4, BHLHE40, BHLHE41, BIRC7, BLOC1S1, BLOC1S6, BLTP1, BLVRB, BNC2, BNIP2, BOC, BOD1L1, BORCS7, BPTF, BRD2, BRD4, BRI3, BRIX1, BRK1, BSG, BTF3, BTG1, BTG2, BTG3, BUD31, BZW1, C11orf58, C11orf96, C12orf57, C19orf12, C19orf53, C1orf122, C5orf24, C6orf62, CABLES1, CACYBP, CALCOCO1, CALD1, CALM1, CALM2, CALM3, CALR, CALU, CAMLG, CAMTA1, CANX, CAPZA2, CAPZB, CAST, CAV1, CAV2, CAVIN1, CBX3, CBX4, CBX5, CCDC124, CCDC50, CCDC59, CCDC71L, CCDC88A, CCN2, CCND1, CCNG1, CCNI, CCNL1, CCT3, CCT4, CCT6A, CCT7, CCT8, CD164, CD44, CD47, CD48, CD55, CD59, CD63, CD81, CD82, CD9, CD99, CDC37, CDC42, CDC42EP3, CDC5L, CDH1, CDH19, CDK2, CDKN1A, CDKN1C, CDV3, CEBPB, CEBPD, CEBPZ, CEBPZOS, CEMIP2, CEP57, CERT1, CFAP97, CFDP1, CFL1, CGGBP1, CHCHD1, CHCHD10, CHCHD2, CHCHD6, CHCHD7, CHD1, CHD2, CHD3, CHD4, CHD9, CHMP2A, CHMP2B, CHMP3, CHORDC1, CHPT1, CHURC1, CIAO2B, CIRBP, CIRSR, CITED1, CLCN7, CLDND1, CLIC1, CLIC4, CLIP1, CLK1, CLSTN1, CLTA, CLTB, CLTC, CLU, CNBP, CNN3, CNOT1, CNPPD1, CNPY2, COMMD2, COMMD6, COMT, COPE, COPRS, COPS6, COPS9, COX14, COX17, COX20, COX4I1, COX5B, COX6A1, COX6B1, COX6C, COX7A2, COX7A2L, COX7B, COX7C, COX8A, COXFA4, CPEB2, CPEB4, CPED1, CPNE3, CPQ, CREBRF, CREM, CRTAC1, CRTAP, CRYAB, CRYL1, CSDE1, CSNK1A1, CSNK1E, CSNK2A1, CSNK2B, CSRNP1, CSRP1, CST3, CSTB, CTNNA1, CTNNB1, CTSB, CTSD, CTSF, CTSK, CTSL, CTSZ, CUL3, CUTA, CWC15, CWF19L2, CYBA, CYCS, CYGB, CYP20A1, CYP27A1, CYSTM1, DAD1, DAZAP2, DBI, DCT, DCTN3, DDIT3, DDIT4, DDT, DDX1, DDX17, DDX18, DDX21, DDX24, DDX3X, DDX3Y, DDX46, DDX5, DDX6, DEGS1, DEK, DEPP1, DHRS7, DHX36, DIPK1B, DIPK2A, DLC1, DMD, DMKN, DNAJA1, DNAJA4, DNAJB1, DNAJB11, DNAJB4, DNAJB6, DNAJB9, DNAJC15, DNAJC21, DNAJC3, DNAJC8, DNTTIP2, DOCK7, DPP7, DST, DSTN, DSTYK, DUSP1, DUT, DVL3, DYNC1H1, DYNC1I2, DYNC1LI2, DYNLL1, DYNLL2, DYNLRB1, ECH1, EDF1, EDNRB, EEA1, EEF1A1, EEF1B2, EEF1D, EEF2, EFCAB14, EFHD1, EFNA1, EGR1, EID1, EIF1, EIF1AX, EIF1B, EIF2S2, EIF2S3, EIF3A, EIF3D, EIF3E, EIF3F, EIF3G, EIF3H, EIF3I, EIF3J, EIF3K, EIF3L, EIF3M, EIF4A2, EIF4A3, EIF4B, EIF4G2, EIF4H, EIF5, EIF5B, ELOB, ELOC, EMC2, EMC6, EMD, EMP1, EMP3, ENO1, ENPP2, ENY2, EPAS1, EPC1, EPHX1, EPS15, EPS8, EPS8L2, ERBIN, ERC1, ERF, ERH, ERP29, ESD, ESF1, ETF1, ETFB, ETNK1, ETS1, ETS2, EVA1B, EWSR1, FAHD2B, FAM133B, FAM162A, FAM177A1, FAM204A, FAM43A, FAM53B, FAM53C, FAM89B, FARP1, FAU, FBXO11, FBXO32, FBXO7, FCGRT, FDFT1, FEM1B, FERMT2, FGFR1OP2, FIS1, FKBP2, FKBP5, FKBP8, FLNA, FLOT1, FLYWCH1, FMN1, FMNL2, FNBP1, FNIP1, FNIP2, FOS, FOSB, FOSL2, FOXN3, FOXO3, FRA10AC1, FSTL1, FSTL3, FTH1, FTL, FUBP1, FUS, FXR1, FYN, GABARAPL1, GABARAPL2, GADD45A, GADD45B, GAPDH, GAPDHS, GCC2, GDF15, GDI2, GET3, GGNBP2, GHITM, GIGYF1, GLG1, GLMP, GLRX5, GLS, GLUL, GMPR, GNAI2, GNAQ, GNAS, GNB1, GNB2, GNG11, GNG12, GNG5, GNL3, GNPTAB, GNS, GOLGA4, GOLGB1, GPBP1, GPM6B, GPNMB, GPR137B, GPR143, GPRC5A, GPRC5B, GPRIN3, GPX3, GPX4, GRN, GSN, GSTA4, GSTM3, GSTO1, GSTP1, GTF2A2, GTF2B, GTF2F2, GTF2H1, GTF2H5, GTF2I, GUK1, GYPC, H1-0, H1-10, H1-2, H2AC25, H2AC6, H2AJ, H2AX, H2AZ1, H2AZ2, H3-3A, H3-3B, H4C3, HACD1, HACL2, HADHB, HBP1, HDAC2, HDDC2, HDLBP, HEBP1, HECTD1, HERPUD1, HES1, HES4, HEXB, HEXIM1, HHATL, HIGD2A, HINT1, HIPK2, HLA-A, HLA-B, HLA-C, HLA-E, HMGA1, HMGB1, HMGN1, HMGN2, HMGN3, HNRNPA0, HNRNPA1, HNRNPA2B1, HNRNPA3, HNRNPAB, HNRNPC, HNRNPD, HNRNPDL, HNRNPF, HNRNPH1, HNRNPH2, HNRNPH3, HNRNPK, HNRNPM, HNRNPR, HNRNPU, HP1BP3, HPDL, HPGD, HPS5, HSBP1, HSD17B12, HSD17B14, HSP90AA1, HSP90AB1, HSP90B1, HSPA12A, HSPA1A, HSPA1B, HSPA2, HSPA5, HSPA6, HSPA8, HSPA9, HSPB1, HSPB2, HSPD1, HSPE1, HSPH1, HUWE1, HYCC1, ICAM1, ID2, ID3, ID4, IDH3G, IDI1, IER2, IER3, IER5, IER5L, IFI16, IFI27L2, IFI6, IFITM1, IFITM2, IFITM3, IFRD1, IGBP1, IGF1R, IGF2BP2, IGFBP7, IGSF8, IK, IL11RA, IL1R1, IL6ST, ILF3, INSR, INTS6, IQCK, IQGAP1, IRF1, IRF2BP2, IRF4, IRS2, ISCU, ITGB1, ITGB1BP1, ITM2A, ITM2B, ITM2C, ITPKB, ITPRID2, JAK1, JMJD1C, JPT1, JTB, JUN, JUNB, JUND, KANK2, KCNAB2, KCNJ13, KDM6B, KDSR, KHDRBS1, KIDINS220, KIF5B, KIFAP3, KIT, KLF10, KLF2, KLF4, KLF6, KLF9, KLHL21, KMT2A, KMT2C, KMT2E, KPNA4, KPNB1, KRT10, KRTCAP2, KTN1, LAGE3, LAMP2, LAMTOR1, LAMTOR4, LAMTOR5, LAPTM4A, LAPTM4B, LARP1, LARP7, LDHA, LDHB, LDLR, LEPROT, LETMD1, LGALS1, LGALS3, LGALS3BP, LGI3, LITAF, LMAN1, LMNA, LMO4, LONP2, LONRF1, LPAR6, LPGAT1, LPP, LRPAP1, LRRFIP1, LRRFIP2, LSM3, LSM7, LTAP1, LUC7L3, LYRM2, LYST, LZTS1, M6PR, MAF1, MAFB, MAFF, MAFG, MAGED2, MAL, MALSU1, MANF, MAP1LC3A, MAP1LC3B, MAP2K2, MAP3K13, MAP4, MAPKAP1, MARCHF6, MARCKS, MARCKSL1, MAT2A, MBD2, MBNL1, MBP, MCC, MCL1, MDH1, MDH2, MDM4, MECP2, MED13L, MESD, MET, METAP2, METRNL, METTL9, MFGE8, MFSD12, MGP, MGST3, MICOS10, MIDN, MIER1, MIF, MIMS2, MINDY2, MITF, MKNK2, MKRN1, MLANA, MLEC, MLPH, MMP14, MORF4L1, MORF4L2, MPC1, MPC2, MPDZ, MPHOSPH8, MPV17, MRFAP1, MRPL20, MRPL33, MRPL41, MRPL51, MRPL52, MRPL57, MRPS18C, MRPS21, MRPS25, MRPS6, MRPS7, MSRB2, MT2A, MTCH1, MTDH, MTPN, MTURN, MXI1, MXRA7, MYADM, MYC, MYCBP2, MYDGF, MYH9, MYL12A, MYL12B, MYL6, MYL9, MYLIP, MYLK, MYO10, MYO1D, MYO5A, MZT2B, N4BP2L2, NABP1, NACA, NAMPT, NANS, NAP1L1, NARF, NASP, NAV2, NBEAL1, NCKAP1, NCOA7, NCOR1, NDFIP1, NDRG1, NDRG2, NDUFA1, NDUFA11, NDUFA12, NDUFA13, NDUFA2, NDUFA3, NDUFA5, NDUFA6, NDUFAB1, NDUFAF2, NDUFAF3, NDUFAF8, NDUFB1, NDUFB10, NDUFB11, NDUFB2, NDUFB4, NDUFB7, NDUFB8, NDUFB9, NDUFC1, NDUFC2, NDUFS1, NDUFS5, NDUFS6, NDUFS7, NEDD4L, NEDD8, NEMF, NENF, NEU1, NFAT5, NFE2L1, NFE2L2, NFIA, NFIC, NFIL3, NFIX, NFKBIA, NFKBIZ, NGDN, NIBAN1, NICOL1, NIN, NINJ1, NIPBL, NME4, NOAZFP, NOL7, NONO, NOP53, NOP56, NPC2, NPM1, NR3C1, NR4A1, NR4A2, NR4A3, NRBF2, NRIP1, NRP2, NSA2, NSD3, NSG1, NSRP1, NTRK2, NUCB1, NUCKS1, NUCLEOLIN, NUDC, NUDT3, NUDT4, NUFIP2, NUPR1, OAT, OAZ1, OCIAD1, ODF2L, OGA, OPTN, ORMDL1, OSBPL8, OSBPL9, OSER1, OST4, OSTM1, P4HB, PA2G4, PABPC1, PABPC4, PAFAH1B1, PAG1, PAIP2, PAK2, PAPOLA, PARK7, PAX3, PBRM1, PCBP1, PCBP2, PCDH7, PCF11, PCM1, PCNP, PCYOX1, PDAP1, PDCD4, PDCD6, PDCD7, PDE4DIP, PDIA3, PDIA6, PDK4, PDLIM3, PEBP1, PEG10, PEPD, PET100, PFDN1, PFDN2, PFDN5, PFKFB2, PFKL, PFN1, PGRMC1, PGRMC2, PHACTR1, PHB1, PHB2, PHF20, PHF3, PHIP, PHLDA1, PHPT1, PIK3R1, PIM3, PIN4, PIP4K2A, PIP4P2, PIR, PITHD1, PJA2, PKN2, PLAAT3, PLAT, PLCG2, PLD3, PLEKHA5, PLEKHO2, PLIN2, PLK2, PLS3, PLSCR1, PLXNC1, PMEL, PMP22, PNISR, PNKD, PNN, PNPLA8, PNRC1, PNRC2, POLR1D, POLR2A, POLR2F, POLR2L, POMP, PPA1, PPDPF, PPIA, PPIB, PPIG, PPIL4, PPP1CB, PPP1R10, PPP1R12A, PPP1R12C, PPP1R15A, PPP1R15B, PPP1R2, PPP4R2, PRDX1, PRDX2, PRDX5, PRDX6, PRELID1, PRELP, PRKAR1A, PRKCSH, PRKD3, PRKDC, PRMT1, PRMT2, PRNP, PRP4K, PRPF38B, PRPF40A, PRPF8, PRRC2C, PRUNE2, PRXL2A, PSAP, PSMA1, PSMA7, PSMB1, PSMB3, PSMB4, PSMB5, PSMB6, PSMB7, PSMB8, PSMC5, PSMC6, PSMD12, PSMD8, PSME1, PTBP1, PTEN, PTGES3, PTMA, PTP4A2, PTPN1, PTPN11, PTPRJ, PTPRM, PTTG1IP, PUF60, PUM1, PUM3, PURA, PXDC1, PYGL, PYURF, QKI, QPCT, R3HCC1L, RAB11FIP1, RAB13, RAB1A, RAB21, RAB22A, RAB27A, RAB2A, RAB32, RAB38, RAB5A, RAB5B, RAB5C, RAB7A, RABAC1, RAC1, RACK1, RAD21, RAD23A, RALY, RAMP1, RAN, RAP1B, RAP2B, RAPGEF1, RASSF8, RB1CC1, RBBP4, RBBP6, RBIS, RBM25, RBM3, RBM39, RBM5, RBM8A, RBMX, RBPJ, RBX1, RDX, REEP5, REL, REV3L, REXO2, RFC1, RFLNB, RGMB, RHEB, RHOA, RHOB, RHOBTB3, RHOQ, RIF1, RLF, RMND5A, RNF103, RNF114, RNF145, RNF213, RNH1, RNPS1, RO60, ROCK1, ROCK2, ROMO1, ROPN1B, RP9, RPA2, RPL10, RPL10A, RPL11, RPL12, RPL13, RPL13A, RPL14, RPL15, RPL17, RPL18, RPL18A, RPL19, RPL21, RPL22, RPL22L1, RPL23, RPL23A, RPL24, RPL26, RPL27, RPL27A, RPL28, RPL29, RPL3, RPL30, RPL31, RPL32, RPL34, RPL35, RPL35A, RPL36, RPL36A, RPL36AL, RPL37, RPL37A, RPL38, RPL39, RPL4, RPL41, RPL5, RPL6, RPL7, RPL7A, RPL8, RPL9, RPLP0, RPLP1, RPLP2, RPN2, RPS10, RPS11, RPS12, RPS13, RPS14, RPS15, RPS15A, RPS16, RPS17, RPS18, RPS19, RPS2, RPS20, RPS21, RPS23, RPS24, RPS25, RPS26, RPS27, RPS27A, RPS27L, RPS28, RPS29, RPS3, RPS3A, RPS4X, RPS4Y1, RPS5, RPS6, RPS7, RPS8, RPS9, RPSA, RRAGD, RRBP1, RRP15, RSBN1L, RSF1, RSL1D1, RSL24D1, RSRC2, RSRP1, RTF1, RTF2, RTN3, RTN4, RTRAF, RWDD1, RYBP, S100A10, S100A11, S100A13, S100A6, S100B, SAMD4B, SAMHD1, SAP18, SAR1A, SARAF, SARS1, SAT1, SAT2, SATB1, SAV1, SBDS, SCAF11, SCD, SCPEP1, SDCBP, SEC11A, SEC11C, SEC22B, SEC31A, SEC61B, SEC61G, SEC62, SEC63, SECISBP2L, SEL1L, SELENOF, SELENOH, SELENOK, SELENOM, SELENOP, SELENOS, SELENOT, SELENOW, SEM1, SEMA3C, SENP6, SEPTIN2, SEPTIN7, SEPTIN8, SEPTIN9, SERBP1, SERF2, SERINC1, SERINC3, SERP1, SERPINB1, SERPINB6, SERPINE2, SERPINF1, SERPING1, SERPINH1, SERPINI1, SERTAD1, SESN3, SET, SETX, SF1, SF3B1, SF3B2, SF3B5, SF3B6, SFPQ, SGCD, SGK3, SH3BGRL, SH3BGRL3, SIAH1, SIGIRR, SIK2, SIRPA, SIVA1, SKIL, SKP1, SLBP, SLC25A3, SLC25A33, SLC25A36, SLC25A4, SLC25A5, SLC25A6, SLC38A2, SLC39A6, SLC3A2, SLC5A3, SLC66A2, SLC6A15, SLC6A8, SLC7A5, SLC7A8, SLIRP, SLK, SLTM, SMARCA5, SMARCC1, SMC3, SMG1, SMIM26, SNAI2, SNCA, SNRNP70, SNRPB, SNRPB2, SNRPD2, SNRPD3, SNRPE, SNRPF, SNRPG, SNU13, SNW1, SNX3, SNX5, SOCS3, SOCS6, SOD1, SON, SORT1, SOX10, SOX4, SOX6, SP100, SPAG9, SPARC, SPART, SPCS1, SPCS2, SPOP, SPP1, SPTAN1, SPTBN1, SPTSSA, SQSTM1, SREK1, SRI, SRP14, SRP72, SRPK2, SRPRA, SRRM1, SRRM2, SRSF10, SRSF11, SRSF2, SRSF3, SRSF4, SRSF5, SRSF6, SRSF7, SRSF9, SSB, SSBP1, SSPN, SSR2, SSR4, SSU72, ST13, ST3GAL4, STAM, STAT3, STAU1, STIP1, STK24, STK32A, STMN1, STOM, STUB1, STX7, STXBP1, SUB1, SUCLG1, SUGT1, SULT1C2, SUMO2, SUMO3, SUN1, SUPT5H, SVIP, SWAP70, SYAP1, SYF2, SYNCRIP, SYNE2, SYNGR1, SYNPR, SYPL1, SYS1, SZRD1, TACC1, TAF1D, TAF7, TAGLN2, TALDO1, TAX1BP1, TBC1D15, TBCA, TCEA1, TCEAL4, TCEAL9, TCF25, TCP1, TERF2IP, TFAP2A, TGFBR2, TGIF1, TGOLN2, THAP5, THOC7, THRAP3, TIFA, TIMM8B, TIMP1, TIMP2, TIMP3, TIPARP, TJP1, TKT, TLE1, TLE4, TLE5, TLN1, TM9SF2, TM9SF3, TMA7, TMBIM1, TMBIM4, TMBIM6, TMED10, TMEM147, TMEM14B, TMEM14C, TMEM165, TMEM208, TMEM219, TMEM230, TMEM245, TMEM258, TMEM50A, TMEM59, TMEM87A, TMEM98, TMF1, TMSB10, TMSB4X, TMTC1, TNFRSF14, TNFSF9, TNRC6B, TNS1, TOB1, TOB2, TOMM20, TOMM7, TOP1, TPI1, TPM3, TPP1, TPR, TPT1, TRA2A, TRA2B, TRAK2, TRIB2, TRIM28, TRIM63, TRIP11, TRIP6, TRIR, TRMT112, TRPM1, TSC22D1, TSPAN10, TSPAN4, TSPO, TSPYL1, TSPYL2, TTC3, TTR, TUBA1A, TUBA1B, TUBB, TUBB2A, TUBB4B, TUBGCP2, TUFM, TUT4, TXN, TXNIP, TXNL1, TYR, TYRP1, U2SURP, UACA, UBA52, UBALD2, UBB, UBC, UBE2A, UBE2B, UBE2D2, UBE2D3, UBE2I, UBE2L3, UBE2M, UBE2R2, UBE2S, UBE3A, UBL3, UBL5, UBXN1, UBXN4, UFC1, UGCG, UGDH, UGP2, UPF2, UQCR10, UQCR11, UQCRB, UQCRC1, UQCRFS1, UQCRH, UQCRQ, USF2, USP16, USP22, USP34, UTRN, VAMP2, VAPA, VASN, VAT1, VCP, VDAC1, VDAC2, VEGFB, VIM, VMP1, VPS13C, VPS26A, VPS28, VPS29, WAC, WARS1, WASF2, WASL, WBP11, WBP2, WDFY1, WDR26, WDR83OS, WIPI1, WNK1, WSB1, WTAP, XBP1, XRCC5, XRCC6, YBX1, YBX3, YME1L1, YOD1, YTHDC1, YWHAB, YWHAE, YWHAG, YWHAH, YWHAQ, YWHAZ, YY1, ZBTB10, ZBTB20, ZBTB38, ZBTB7A, ZC3H13, ZC3H15, ZEB2, ZFAND5, ZFHX3, ZFP36, ZFP36L1, ZFP36L2, ZFYVE16, ZNF106, ZNF207, ZNF24, ZNF32, ZNF331, ZNF644, ZNF704, ZNF706, ZNHIT1, ZRANB2

Column: si_table_6_ddac043.xlsx-pericyte-gene
Caption: (n = 10) and neovascular AMD (n = 2) donors across all cell populations (**Supplementary Material, Table S6**)  Click here for additional data file
Genes (1586): A2M, ABCA8, ABCC9, ABCF1, ABHD5, ABI2, ACADVL, ACSL3, ACTA2, ACTB, ACTG1, ACTN1, ACTN4, ACTR2, ACTR3, ADAMTS1, ADAMTS4, ADCY3, ADD1, ADGRA2, ADH5, ADI1, ADIRF, AEBP1, AFF4, AGT, AHCYL1, AHI1, AHNAK, AHSA1, AK3, AKAP12, AKAP13, AKAP9, AKIRIN1, ALDH1A1, ALDH2, ALKAL2, AMD1, ANAPC11, ANAPC16, ANGPT1, ANGPTL4, ANKRD11, ANKRD12, ANP32B, ANP32E, ANTXR1, ANXA1, ANXA2, ANXA5, ANXA6, ANXA7, AP2M1, AP2S1, APLP2, APOD, APOE, APOL6, APP, ARF1, ARF4, ARFGAP3, ARGLU1, ARHGAP10, ARHGAP42, ARHGAP5, ARHGAP6, ARHGDIA, ARHGDIB, ARHGEF12, ARHGEF17, ARID1A, ARID4B, ARID5A, ARID5B, ARIH1, ARL2, ARL3, ARL5B, ARL6IP1, ARL6IP4, ARL6IP5, ARLN, ARMCX3, ARPC2, ARPC3, ARPC5, ARPP19, ARRDC3, ASAH1, ASAP1, ASH1L, ASPH, ASXL1, ATF3, ATF4, ATN1, ATOX1, ATP1A1, ATP1B2, ATP1B3, ATP2A2, ATP5F1A, ATP5F1B, ATP5F1C, ATP5F1D, ATP5F1E, ATP5IF1, ATP5MC2, ATP5MC3, ATP5ME, ATP5MF, ATP5MG, ATP5MJ, ATP5MK, ATP5PB, ATP5PD, ATP5PF, ATP5PO, ATP6AP2, ATP6V0E1, ATP6V1E1, ATP6V1G1, ATRAID, ATRX, AURKAIP1, AXL, B2M, B4GALT1, BAG1, BAG3, BAMBI, BAZ1A, BAZ1B, BBX, BCAM, BCL3, BCL6, BCLAF1, BDP1, BEX3, BEX4, BGN, BHLHE40, BLOC1S1, BMP4, BMP5, BNIP3L, BOD1L1, BPTF, BRD2, BRD4, BRI3, BRK1, BSG, BST2, BTBD7, BTF3, BTG1, BTG2, BTG3, BUD31, BZW1, C11orf58, C11orf96, C12orf57, C19orf53, C1QTNF1, C1R, C1S, C2CD2, C5orf24, C6orf62, CALCOCO2, CALD1, CALM1, CALM2, CALM3, CALR, CALU, CAMK2N1, CAMLG, CAMTA1, CANX, CAP1, CAPN2, CAPNS1, CAPZA2, CAPZB, CAST, CAV1, CAV2, CAVIN1, CAVIN3, CBX3, CBX5, CBX6, CCDC102B, CCDC47, CCDC68, CCDC71L, CCDC80, CCDC85B, CCL19, CCL2, CCL21, CCL26, CCN1, CCN2, CCND1, CCND2, CCNI, CCNL1, CCT3, CCT5, CCT7, CCT8, CD151, CD164, CD302, CD44, CD59, CD63, CD81, CD9, CD99, CDC37, CDC42, CDC42BPA, CDC42EP4, CDC50A, CDH11, CDH6, CDKN1A, CDKN1B, CDKN1C, CDV3, CEBPB, CEBPD, CEBPZ, CFAP97, CFDP1, CFH, CFL1, CFLAR, CGGBP1, CH25H, CHCHD10, CHCHD2, CHD1, CHD4, CHD9, CHMP2A, CHMP2B, CHMP3, CHMP5, CHORDC1, CHSY1, CHURC1, CIAO2B, CIRBP, CITED2, CKB, CLDND1, CLIC1, CLIC4, CLK1, CLSTN2, CLTA, CLTB, CLU, CMPK1, CNBP, CNN1, CNN3, COBLL1, COL14A1, COL18A1, COL1A1, COL1A2, COL4A1, COL4A2, COL6A1, COL6A2, COMMD6, COMT, COPE, COPS9, COQ10B, COTL1, COX14, COX17, COX20, COX4I1, COX4I2, COX5B, COX6A1, COX6B1, COX6C, COX7A1, COX7A2, COX7A2L, COX7B, COX7C, COX8A, COXFA4, COXFA4L2, CP, CPE, CPEB4, CPNE3, CPQ, CREBRF, CREM, CRIM1, CRIP1, CRIP2, CRISPLD2, CRTAP, CRYAB, CSDE1, CSF1, CSNK1A1, CSRNP1, CSRP1, CSRP2, CST3, CSTB, CTBP2, CTNNA1, CTNNB1, CTSB, CTSC, CTSD, CTSL, CTSZ, CUX1, CXCL12, CXCL2, CXCL9, CYB5A, CYB5R3, CYBRD1, CYCS, CYP1B1, CYSTM1, DACH1, DAD1, DAZAP2, DBI, DCN, DCTN3, DDAH2, DDIT3, DDIT4, DDR2, DDT, DDX17, DDX18, DDX21, DDX24, DDX3X, DDX5, DDX6, DEGS1, DEK, DEPP1, DHX36, DIO2, DKK3, DLC1, DMD, DNAJA1, DNAJA2, DNAJA4, DNAJB1, DNAJB14, DNAJB4, DNAJB6, DNAJB9, DNAJC15, DNAJC3, DNAJC8, DPYSL2, DRAP1, DSE, DST, DSTN, DUSP1, DUT, DYNC1H1, DYNC1I2, DYNC1LI2, DYNLL1, DYNLRB1, DYNLT3, EBF1, ECH1, ECRG4, EDF1, EDNRA, EDNRB, EEA1, EEF1A1, EEF1B2, EEF1D, EEF2, EFEMP1, EFHD1, EFNA1, EGR1, EHD2, EID1, EIF1, EIF1AX, EIF1B, EIF2AK2, EIF2S2, EIF3A, EIF3E, EIF3F, EIF3G, EIF3H, EIF3I, EIF3J, EIF3K, EIF4A2, EIF4A3, EIF4B, EIF4G2, EIF4H, EIF5, EIF5A, EIF5B, ELF2, ELL2, ELOB, ELOC, EMC2, EMP1, EMP2, ENO1, ENSA, ENY2, EPAS1, EPB41L2, EPC1, EPHX1, EPS8, ERBIN, ERH, ERLEC1, ERO1B, ERRFI1, ESAM, ESD, ETF1, ETS1, ETS2, EWSR1, F3, FADS3, FAM107A, FAM133B, FAM13C, FAM162B, FAM177A1, FAM204A, FAM89A, FAU, FBLIM1, FBLN1, FBXO32, FCGRT, FERMT2, FGF7, FHL1, FHL2, FILIP1, FILIP1L, FIS1, FKBP2, FKBP5, FKBP8, FLNA, FLOT1, FN1, FNBP4, FNDC3A, FOS, FOSB, FOSL2, FOXC1, FOXF2, FOXO3, FOXP1, FRMD3, FRMD6, FRZB, FSTL1, FTH1, FTL, FUNDC2, FUS, FXR1, G3BP2, GABARAPL1, GABARAPL2, GADD45A, GADD45B, GADD45G, GADD45GIP1, GAPDH, GAS1, GBP2, GCC2, GEM, GGNBP2, GGT5, GHITM, GINM1, GJA4, GLO1, GLRX5, GLS, GLUL, GMDS, GNAI2, GNAS, GNB1, GNB2, GNG11, GNG5, GOLGA4, GOLGB1, GOLIM4, GPBP1, GPM6B, GPX3, GPX4, GRK5, GSN, GSTM3, GSTO1, GSTP1, GTF2A2, GTF2B, GTF2I, GUCY1A1, GUCY1A2, GUCY1B1, GUK1, GYPC, H1-10, H2AJ, H2AX, H2AZ1, H2AZ2, H3-3A, H3-3B, H4C3, HADHA, HAPSTR1, HBP1, HCFC1R1, HDDC2, HDLBP, HERPUD1, HES1, HES4, HEXIM1, HEY2, HHIP, HIF1A, HIGD1A, HINT1, HIP1, HIPK2, HIPK3, HLA-A, HLA-B, HLA-C, HLA-E, HMGB1, HMGB2, HMGN1, HMGN2, HMGN3, HNRNPA0, HNRNPA1, HNRNPA2B1, HNRNPA3, HNRNPAB, HNRNPC, HNRNPD, HNRNPDL, HNRNPF, HNRNPH1, HNRNPH3, HNRNPK, HNRNPM, HNRNPR, HNRNPU, HOOK3, HP1BP3, HSBP1, HSP90AA1, HSP90AB1, HSP90B1, HSPA1A, HSPA1B, HSPA5, HSPA8, HSPA9, HSPB1, HSPB6, HSPD1, HSPE1, HSPH1, ICAM1, ID1, ID2, ID3, ID4, IDS, IER2, IER3, IER5, IER5L, IFI16, IFI6, IFITM1, IFITM2, IFITM3, IFRD1, IGFBP2, IGFBP4, IGFBP5, IGFBP6, IGFBP7, IK, IL1R1, IL33R, IL34, IL6, IL6ST, ILF3, ILK, INMT, INTS6, IPO7, IQGAP1, IRAG1, IRF1, IRF2BP2, IRX2, ISCU, ISG15, ISYNA1, ITGA1, ITGA7, ITGB1, ITGB5, ITM2B, ITM2C, JADE1, JAG1, JAK1, JMJD1C, JMJD6, JTB, JUN, JUNB, JUND, KANK2, KAZN, KCNE4, KCNJ8, KCNMB1, KCTD12, KDELR2, KDM6B, KDSR, KHDRBS1, KIAA0040, KIF5B, KLF10, KLF2, KLF4, KLF6, KLF9, KLHL23, KMT2A, KMT2E, KPNA4, KPNB1, KRT10, KRT18, KRTCAP2, KTN1, LAMP1, LAMTOR1, LAMTOR4, LAMTOR5, LAPTM4A, LARP7, LARS1, LDHA, LDHB, LEPROT, LGALS1, LGALS3, LIFR, LIMA1, LIMS1, LITAF, LMAN1, LMCD1, LMNA, LMO4, LMOD1, LPL, LPP, LRP10, LRPAP1, LRRC32, LRRFIP1, LTAP1, LUC7L3, LY6E, MACF1, MAFB, MAFF, MAGED2, MAML2, MAP1B, MAP1LC3A, MAP1LC3B, MAP3K20, MAP4, MAP9, MAPRE2, MARCHF6, MARCKS, MAT2A, MBNL1, MBNL2, MCAM, MCFD2, MCL1, MDH1, MDH2, MECP2, MED13, MED13L, METAP2, MFAP4, MFGE8, MGP, MGST3, MICOS10, MIDN, MIER1, MIF, MINDY2, MKNK2, MLF2, MLLT6, MORF4L1, MORF4L2, MPHOSPH8, MPRIP, MRFAP1, MRPL20, MRPL32, MRPL33, MRPL51, MRPS21, MRPS6, MRTFB, MSN, MSRB3, MT-ATP6, MT-ATP8, MT-CO1, MT-CO2, MT-CO3, MT-CYB, MT-ND1, MT-ND2, MT-ND3, MT-ND4, MT-ND4L, MT-ND5, MT-ND6, MT1A, MT1E, MT1M, MT1X, MT2A, MTCH1, MTDH, MTHFD2, MTPN, MXI1, MXRA7, MXRA8, MYADM, MYC, MYCBP2, MYH11, MYH9, MYL12A, MYL12B, MYL6, MYL9, MYLIP, MYLK, MYO1B, MZT2B, N4BP2L2, NAA38, NABP1, NACA, NAMPT, NAP1L1, NASP, NCK2, NCKAP1, NCOA7, NCOR1, NDFIP1, NDN, NDRG2, NDUFA1, NDUFA11, NDUFA12, NDUFA13, NDUFA2, NDUFA3, NDUFA5, NDUFA6, NDUFAB1, NDUFAF3, NDUFB1, NDUFB10, NDUFB11, NDUFB2, NDUFB4, NDUFB7, NDUFB8, NDUFB9, NDUFC1, NDUFC2, NDUFS5, NDUFS6, NEDD8, NEURL1B, NEXN, NFASC, NFAT5, NFE2L1, NFE2L2, NFIA, NFIC, NFIL3, NFKBIA, NFKBIZ, NHERF2, NIBAN1, NID1, NIPBL, NME3, NME4, NOL7, NOLC1, NOP53, NOP56, NOTCH3, NPM1, NPTN, NR1D2, NR2F1, NR2F2, NR3C1, NR4A1, NR4A2, NR4A3, NRP1, NRP2, NSA2, NSD3, NSRP1, NUCB1, NUCKS1, NUCLEOLIN, NUDC, NUDT4, NUFIP2, NUPR1, OAT, OAZ1, OAZ2, OCIAD1, ODC1, OSBPL8, OSMR, OST4, P2RY14, P4HB, PA2G4, PABPC1, PACSIN2, PAFAH1B1, PAIP2, PAK2, PALLD, PAPOLA, PARK7, PARM1, PAWR, PBRM1, PBX1, PCBP1, PCBP2, PCF11, PCM1, PCMTD1, PCNP, PCOLCE, PCP4, PCSK7, PDAP1, PDCD5, PDE5A, PDGFA, PDGFRB, PDIA3, PDIA6, PDK4, PDLIM1, PDLIM3, PDLIM5, PDLIM7, PEA15, PEAK1, PEBP1, PEG10, PFDN2, PFDN5, PFN1, PFN2, PGAM1, PGF, PGK1, PGRMC1, PHACTR2, PHC2, PHF3, PHIP, PHLDA1, PHPT1, PIK3R1, PIM1, PITHD1, PITX1, PITX2, PJA2, PKIG, PKM, PLAC9, PLCB4, PLCE1, PLCG2, PLEKHA3, PLEKHA4, PLEKHG2, PLIN2, PLK2, PLPP1, PLS3, PLSCR1, PMEPA1, PMP22, PNISR, PNN, PNRC1, PNRC2, POLG2, POLR2A, POLR2F, POLR2K, POLR2L, POMP, PPA1, PPDPF, PPIA, PPIB, PPIG, PPIL4, PPP1CB, PPP1R10, PPP1R12A, PPP1R12B, PPP1R14A, PPP1R15A, PPP1R15B, PPP1R2, PPP2CB, PRDX1, PRDX2, PRDX5, PRDX6, PRELP, PRKAR1A, PRKG1, PRMT1, PRMT2, PRNP, PRP4K, PRPF38B, PRPF40A, PRRC2C, PRRX1, PRSS23, PRXL2A, PSAP, PSIP1, PSMA1, PSMA3, PSMA4, PSMA7, PSMB1, PSMB3, PSMB4, PSMB5, PSMB6, PSMC1, PSMC3, PSMC5, PSMC6, PSMD4, PSMD8, PSME1, PTBP1, PTEN, PTGDS, PTGES3, PTGS2, PTH1R, PTK2, PTMA, PTMS, PTN, PTP4A2, PTP4A3, PTPN1, PURA, PYURF, QKI, R3HDM2, RAB11B, RAB13, RAB14, RAB1A, RAB21, RAB2A, RAB34, RAB5C, RAB7A, RABAC1, RAC1, RACK1, RAD21, RAD23A, RAMP2, RAN, RAP1A, RAP1B, RARRES2, RASD1, RB1CC1, RBBP6, RBBP7, RBIS, RBM25, RBM3, RBM39, RBM8A, RBMS1, RBMS3, RBMX, RBP1, RBPJ, RBPMS, RBX1, RCAN2, RCN1, RCN2, RDX, REEP5, REL, REV3L, RFTN1, RGCC, RGS16, RGS5, RHEB, RHOA, RHOB, RHOBTB3, RHOC, RHOQ, RNASEH2C, RND3, RNF152, RNF7, RNH1, RO60, ROCK1, ROCK2, ROMO1, RORB, RPL10, RPL10A, RPL11, RPL12, RPL13, RPL13A, RPL14, RPL15, RPL17, RPL18, RPL18A, RPL19, RPL21, RPL22, RPL22L1, RPL23, RPL23A, RPL24, RPL26, RPL27, RPL27A, RPL28, RPL29, RPL3, RPL30, RPL31, RPL32, RPL34, RPL35, RPL35A, RPL36, RPL36A, RPL36AL, RPL37, RPL37A, RPL38, RPL39, RPL4, RPL41, RPL5, RPL6, RPL7, RPL7A, RPL8, RPL9, RPLP0, RPLP1, RPLP2, RPN2, RPS10, RPS11, RPS12, RPS13, RPS14, RPS15, RPS15A, RPS16, RPS17, RPS18, RPS19, RPS19BP1, RPS2, RPS20, RPS21, RPS23, RPS24, RPS25, RPS26, RPS27, RPS27A, RPS27L, RPS28, RPS29, RPS3, RPS3A, RPS4X, RPS4Y1, RPS5, RPS6, RPS7, RPS8, RPS9, RPSA, RRAD, RRAS, RRBP1, RSF1, RSL1D1, RSL24D1, RSRC2, RSRP1, RTF1, RTL8C, RTN4, RTRAF, RWDD1, S100A11, S100A4, S100A6, S1PR3, SAA1, SAFB, SAFB2, SAMHD1, SAP18, SARAF, SASH1, SAT1, SAT2, SAV1, SBDS, SCAF11, SCARA5, SCP2, SDC4, SDCBP, SDHD, SEC11A, SEC31A, SEC61B, SEC61G, SEC62, SEC63, SELENBP1, SELENOF, SELENOH, SELENOK, SELENOM, SELENOP, SELENOS, SELENOT, SELENOW, SEM1, SEMA4A, SEMA5A, SEMA6D, SENP6, SEPHS2, SEPTIN11, SEPTIN4, SEPTIN7, SERBP1, SERF2, SERINC1, SERINC3, SERP1, SERPINB6, SERPING1, SERPINH1, SERTAD1, SERTAD3, SET, SETBP1, SF1, SF3B1, SF3B2, SF3B6, SFPQ, SGCE, SGIP1, SH3BGRL, SH3BGRL3, SH3BP5, SH3D19, SH3GLB1, SH3KBP1, SH3RF1, SIVA1, SKIL, SKP1, SLC1A5, SLC25A25, SLC25A3, SLC25A4, SLC25A5, SLC25A6, SLC2A3, SLC38A2, SLC3A2, SLC5A3, SLIRP, SLIT3, SLK, SLTM, SMARCA5, SMDT1, SMG1, SMIM10, SMIM14, SMIM26, SNCG, SNRNP70, SNRPB, SNRPB2, SNRPD2, SNRPD3, SNRPF, SNRPG, SNRPN, SNU13, SNX3, SNX6, SNX9, SOCS3, SOD1, SOD2, SOD3, SON, SORBS2, SORBS3, SOX4, SP100, SPAG9, SPARC, SPARCL1, SPART, SPATS2L, SPCS1, SPCS2, SPRY1, SPTAN1, SPTBN1, SQSTM1, SRGN, SRI, SRP14, SRP9, SRRM1, SRRM2, SRSF10, SRSF11, SRSF2, SRSF3, SRSF4, SRSF5, SRSF6, SRSF7, SRSF9, SSB, SSBP1, SSBP3, SSR2, SSR3, SSR4, SSTR2, ST13, STAG2, STAT3, STAU1, STEAP4, STING1, STOM, STRAP, SUB1, SUGT1, SUMO1, SUMO2, SUPT5H, SVIP, SYF2, SYNCRIP, SYNE2, SYNM, SYNPO2, SYTL2, TACC1, TAF1D, TAF7, TAGLN, TAGLN2, TALDO1, TAX1BP1, TBC1D15, TBCA, TBX2, TCEA1, TCEAL1, TCEAL3, TCEAL4, TCEAL7, TCEAL9, TCF25, TCF4, TCIM, TCP1, TERF2IP, TFPI, TGFB1I1, TGFBI, TGFBR2, TGM2, TGOLN2, THBS1, THRAP3, THY1, TIMP1, TIMP2, TIMP3, TINAGL1, TIPARP, TJP1, TLE4, TLE5, TLN1, TM4SF1, TM9SF3, TMA7, TMBIM4, TMBIM6, TMCO1, TMED10, TMED2, TMEM14C, TMEM165, TMEM176A, TMEM176B, TMEM230, TMEM258, TMEM47, TMEM50A, TMEM59, TMF1, TMOD3, TMSB10, TMSB4X, TMTC1, TNFAIP2, TNFAIP3, TNFRSF1A, TNFSF12, TNIP2, TNRC6B, TNS1, TNS2, TNS3, TOB1, TOB2, TOMM20, TOMM7, TOP1, TOPORS, TPI1, TPM1, TPM2, TPM4, TPR, TPT1, TRA2A, TRA2B, TRIM28, TRIM8, TRIP10, TRIR, TRMT112, TSC22D1, TSC22D2, TSC22D3, TSPAN3, TSPAN8, TSPO, TSPYL1, TSPYL2, TTC3, TUBA1A, TUBA1B, TUBB, TUBB4B, TXN, TXNIP, UACA, UBA2, UBA52, UBB, UBC, UBE2B, UBE2D2, UBE2D3, UBE2H, UBE2I, UBE2K, UBE2L3, UBE2M, UBE2S, UBL5, UBXN1, UBXN4, UFC1, UGCG, UGP2, UQCR10, UQCR11, UQCRB, UQCRC2, UQCRH, UQCRQ, USP15, USP16, USP53, UTRN, VAMP2, VAMP3, VAPA, VASN, VASP, VCL, VCP, VDAC1, VDAC2, VEGFB, VGLL3, VIM, VMP1, VPS28, VPS29, VSTM4, WAC, WASF2, WASL, WDR1, WDR83OS, WNK1, WNT6, WSB1, WTAP, WTIP, WWTR1, XBP1, XRCC5, XRCC6, YBX1, YBX3, YME1L1, YPEL5, YTHDC1, YWHAB, YWHAE, YWHAG, YWHAH, YWHAQ, YWHAZ, YY1, ZBTB16, ZBTB20, ZBTB38, ZBTB4, ZBTB7A, ZC3H13, ZC3H15, ZC3HAV1, ZCCHC24, ZEB2, ZFAND5, ZFHX3, ZFP36, ZFP36L1, ZFP36L2, ZHX1, ZMIZ1, ZNF207, ZNF331, ZNF706, ZRANB2
